Paper: PMC10899210 (part 16 of 25)
Source: Rummagene, which extracts columns of genes from supplementary tables. Genes are given as human symbols even where the study used another organism, and not in the table's order.

Column: 41537_2024_439_MOESM2_ESM.xlsx-Supplementary_Data_File_S8-Unnamed_1172
Genes (26): APOLD1, BDKRB2, CALD1, DOCK10, DOHH, EBF4, EMID1, ENTREP3, FAM111B, INTS13, KRT19, MIEF1, MTUS2, NCAPG2, PRRT2, RRM2, RTL10, SGCE, SRGAP1, SYNJ1, TENM1, TLNRD1, TMEM125, TSPAN10, U2AF1L4, WDR54

Column: 41537_2024_439_MOESM2_ESM.xlsx-Supplementary_Data_File_S8-Unnamed_1173
Genes (27): ABCE1, ACTR6, ALCAM, CHRDL1, CLCN4, FAM234A, FBLL1, GLRB, KHK, L1CAM, NHSL3, PAK6, PGAP4, PPP2R2D, PRKCA, RASAL1, REPS2, RMDN1, RTL10, RUNX3, SLC71A1, SMIM43, TEN1, TFCP2, ZBED11, ZFP28, ZZZ3

Column: 41537_2024_439_MOESM2_ESM.xlsx-Supplementary_Data_File_S8-Unnamed_1174
Genes (26): CACNA2D3, CAMSAP2, CCN1, CENPA, CLDN10, ETV5, FUS, GUCD1, INAFM2, IZUMO4, KRT2, LAMC1, LYPD1, MRM3, PLA2G4C, PLPPR4, PTHLH, RGL1, SAP25, SLC27A1, SPIRE2, SRGAP2B, STAU1, STOX2, TMCC1, UBE2T

Column: 41537_2024_439_MOESM2_ESM.xlsx-Supplementary_Data_File_S8-Unnamed_1175
Genes (25): BRD3OS, CABYR, CACNA1A, CARMIL2, DENND2A, DNAJB7, FAM131C, HES1, HNRNPLL, HNRNPM, HTRA2, INHBB, KCNRG, LRCH2, MAFK, MRM2, NAGPA, PLCE1, RESF1, RPS6, SYNDIG1, TJP1, TMEM125, TMEM254, ZACN

Column: 41537_2024_439_MOESM2_ESM.xlsx-Supplementary_Data_File_S8-Unnamed_1176
Genes (24): AMOT, AMOTL1, AP2A1, ARHGAP39, ATG4D, BACH1, C1QL2, CCKBR, CD83, CLCN6, FA2H, FAAP100, FAM217B, GRP, HNRNPA1, HSPB8, MAP3K6, MYPOP, NOA1, PTPRM, SNX22, TRO, VAT1L, VPS35L

Column: 41537_2024_439_MOESM2_ESM.xlsx-Supplementary_Data_File_S8-Unnamed_1177
Genes (28): AMOTL2, AP5M1, EFCAB14, EGR3, ELOC, FAM222B, GCN1, HNRNPA2B1, LCNL1, LINGO1, MAP3K12, MICU2, MPDZ, MYBL2, NFE2L3, NFKBIL1, PDGFRB, RAMP3, RAPGEFL1, RPS25, RTL8B, SEC14L2, SRGAP2B, SUCO, SYTL2, TMEM242, VIPAS39, ZNF385B

Column: 41537_2024_439_MOESM2_ESM.xlsx-Supplementary_Data_File_S8-Unnamed_1178
Genes (30): ASB2, BACH2, CYFIP1, DAXX, EIF5AL1, EIPR1, EMX2, GJB6, GRK3, HNRNPH3, IFITM10, KRT10, MED6, MFGE8, MSANTD4, MYO6, NSD3, NTM, PPM1H, PUM3, PYM1, RHBDD3, SAMD10, SPHK2, STON2, SUGP1, TBC1D30, TMEM263, TXNDC16, ZNF462

Column: 41537_2024_439_MOESM2_ESM.xlsx-Supplementary_Data_File_S8-Unnamed_1179
Genes (26): ARHGEF25, CASKIN2, COQ8B, EIF2B2, GSAP, GYG2, HES1, HNRNPD, HTRA2, KMT2A, LNPEP, MSANTD3, NID1, NR2F6, PIP4P2, PRELID3B, PTP4A3, SELENOI, SHC2, SLC22A5, SLC71A1, SMURF1, SYBU, TUBG1, WDR83, ZDHHC22

Column: 41537_2024_439_MOESM2_ESM.xlsx-Supplementary_Data_File_S8-Unnamed_1180
Genes (29): BRINP2, CASKIN2, CCNI2, CKMT2, COQ8B, ELOC, FASN, FGF13, GATM, GUCY1A2, HUWE1, IFNGR2, INTS13, KCNA1, LIMCH1, LIN7A, MAGEE1, MRPL45, MYO6, NEO1, NMNAT2, PARD3, PDGFRB, PTTG2, SETSIP, SFPQ, SLC18B1, SPATA2L, ZSWIM5

Column: 41537_2024_439_MOESM2_ESM.xlsx-Supplementary_Data_File_S8-Unnamed_1181
Genes (26): ARHGAP44, CASKIN2, CBARP, CCDC174, CENATAC, CPLANE2, DIPK1A, FAM181B, HLA-DRB1, HTATSF1, ICA1L, IFITM10, ISYNA1, MCUR1, MFAP1, MMP2, MYO19, NPR3, PIEZO1, PIGS, PRSS50, S1PR5, TMEM121B, TTYH2, WHRN, ZCCHC7

Column: 41537_2024_439_MOESM2_ESM.xlsx-Supplementary_Data_File_S8-Unnamed_1182
Genes (28): ASAP3, BCAM, CALD1, CENPV, CTNNA2, DOK2, GNG13, HIKESHI, INAFM2, KCNH2, KIF23, KRT10, LARGE1, MCAM, MCUR1, MRPL45, NPR3, NUCLEOLIN, PCDH10, PTPRS, REPS2, RPN1, S100A6, SLC25A41, SYNM, TEAD2, TNFRSF25, YDJC

Column: 41537_2024_439_MOESM2_ESM.xlsx-Supplementary_Data_File_S8-Unnamed_1183
Genes (22): AGO2, BCAM, CAMK2B, CENATAC, CFAP126, EID2B, EIF5AL1, ELOVL4, GTF2IRD1, HASPIN, ICE1, KLHDC9, NGEF, NSD3, PCF11, RETSAT, RUNX1T1, SMG9, SP100, TAMM41, TSPAN2, TTYH2

Column: 41537_2024_439_MOESM2_ESM.xlsx-Supplementary_Data_File_S8-Unnamed_1184
Genes (28): ABCF1, ADCYAP1R1, AHI1, ALKBH6, ANK3, AP5M1, ARMCX2, C17orf100, C3orf18, CACTIN, CBARP, CFAP36, CREG2, CYP4F22, DCUN1D1, JPH1, NDUFB5, NOA1, NPIPA1, NR2C1, NUDT10, OPCML, PSMB8, RTL8B, SORBS2, TSPYL5, WFDC2, YTHDC1

Column: 41537_2024_439_MOESM2_ESM.xlsx-Supplementary_Data_File_S8-Unnamed_1185
Genes (23): ALDH7A1, AMER2, CAMK2D, CCR7, COL6A1, DAB2IP, DOHH, ECHDC2, EGFL8, GDPD1, HES1, ITGA7, LPCAT1, MSANTD3, MSRB1, NFKBIL1, RBM39, SLC13A3, SLC4A4, SPATA2L, SYNM, TOX3, TTLL7

Column: 41537_2024_439_MOESM2_ESM.xlsx-Supplementary_Data_File_S8-Unnamed_1186
Genes (27): ALDH1L1, ATAT1, BUD23, CALD1, CCL28, ENOX1, FCF1, GALNT16, GPR174, HSF4, KCNJ11, LIFR, PIDD1, PITPNM2, RAB6C, RASA3, RASL11B, RESF1, RPS18, SCLT1, SPIRE2, SPRED1, STON1, TAC1, TMEM242, TRIM32, ZNF703

Column: 41537_2024_439_MOESM2_ESM.xlsx-Supplementary_Data_File_S8-Unnamed_1187
Genes (22): CALB2, CAPN5, CD274, CELF6, COA4, EIPR1, EMC4, IFT22, IL20RB, LRRC20, MACIR, MAPK10, MPP2, NOP58, NYNRIN, PCDH9, PELI3, PIP4P2, RANBP3L, SSTR2, TMEM63C, USP13

Column: 41537_2024_439_MOESM2_ESM.xlsx-Supplementary_Data_File_S8-Unnamed_1188
Genes (22): ATRNL1, B4GALNT1, BCAR1, BRICD5, CGREF1, CISD1, CLDN10, GLS2, HLA-DRB1, IL34, LDAF1, MATK, MCUR1, NUCB1, RPL12, SLC25A12, SMIM11, TAS2R7, THOC1, TLNRD1, TMEM121B, TRA2A

Column: 41537_2024_439_MOESM2_ESM.xlsx-Supplementary_Data_File_S8-Unnamed_1189
Genes (25): CIP2A, CNTNAP4, DMTN, DOK5, EFNA1, EGFL8, GALNT7, GPSM1, JADE3, JUP, KCNJ3, KCNMB4, KCTD4, LIFR, MRM2, MTX3, PEG10, PXDC1, SCN4B, SPDL1, SYNE4, TCF4, TNFAIP3, TRIP4, UQCC1

Column: 41537_2024_439_MOESM2_ESM.xlsx-Supplementary_Data_File_S8-Unnamed_1190
Genes (31): ACTA2, AGFG2, AP5M1, APOLD1, BABAM2, CCDC136, CLMP, CNEP1R1, COL1A1, COL5A2, DENND2A, FAM216A, GINM1, GPATCH1, GPR176, ID4, KANSL2, KHDC4, LFNG, MATK, MRM2, NECTIN2, NRN1, PLPPR3, PRPF39, PYGO1, RARRES2, RASGRP1, RPS13, SYNPO, TM6SF1

Column: 41537_2024_439_MOESM2_ESM.xlsx-Supplementary_Data_File_S8-Unnamed_1191
Genes (30): C3orf18, CABLES1, CAMSAP2, CEP63, EFEMP1, FAAP20, GSC, HS6ST2, IDNK, KHDC4, LBP, MRM3, MT1A, MYCL, NECTIN2, NPIPA1, NR2F2, OGDHL, PAXBP1, PCDHAC1, PFDN4, SLC41A1, SLC8A1, SPINT2, SPIRE2, SPP1, TMEM254, TRIM3, TTC9, WFDC2

Column: 41537_2024_439_MOESM2_ESM.xlsx-Supplementary_Data_File_S8-Unnamed_1192
Genes (25): ARMCX2, ATP5MC1, CDH11, CLVS2, DACT3, EEF2K, FAM171A2, GABRB2, GAD1, HES6, HIGD1B, ISLR, MAPK11, MCAM, OXLD1, PIP4P2, PPP1R9A, RMDN3, RPS21, SFXN5, STON2, TESC, THBS4, TTF1, ZBED11

Column: 41537_2024_439_MOESM2_ESM.xlsx-Supplementary_Data_File_S8-Unnamed_1193
Genes (22): AVPI1, B3GNT3, CENPV, EPS8, FGF11, GNAI3, HNRNPF, IFT22, INAFM1, LYSET, MRM3, NFX1, NUAK1, PCLAF, PLPPR4, RGS12, RSPH1, SH3PXD2A, SMO, TUBA8, VDAC2, WDR54

Column: 41537_2024_439_MOESM2_ESM.xlsx-Supplementary_Data_File_S8-Unnamed_1194
Genes (32): AFDN, CADM1, CSF1R, EMID1, EPS15, FOXP2, FRZB, GABRG1, GRK3, HNRNPCL1, ICE1, LIN7B, OGA, PARM1, PIGS, PPP1R10, RIMS1, RIMS4, RPL39L, SAMTOR, SH3BGR, SLC18B1, SLC30A4, SNX21, SPOUT1, SRGAP2C, SRPRA, TLNRD1, TMED3, TMEM250, TMEM54, VARS1

Column: 41537_2024_439_MOESM2_ESM.xlsx-Supplementary_Data_File_S8-Unnamed_1195
Genes (27): ANKRD20A1, AP2M1, ARLN, CDH2, CXCR5, DPM2, EPN1, ETFRF1, IFNGR2, LARGE1, LIMCH1, NHSL3, NIFK, PKMYT1, PPP1R3E, PYGM, SKIC2, SLA, SMIM45, SMOC1, SPIRE2, SZRD1, TLNRD1, TSACC, USP48, WNK2, ZZZ3

Column: 41537_2024_439_MOESM2_ESM.xlsx-Supplementary_Data_File_S8-Unnamed_1196
Genes (26): APLN, ARHGEF10, CDC20, CLEC3B, CXCR4, DNASE1L2, DYNC1I1, ELP6, GFOD1, GGT5, HTR3E, IGF2BP3, KHK, KLF15, LIME1, MICU2, MORN3, MRNIP, OGT, PBX2, SDC1, SLC8A1, SLF2, SNCAIP, SRCIN1, ZSWIM8

Column: 41537_2024_439_MOESM2_ESM.xlsx-Supplementary_Data_File_S8-Unnamed_1197
Genes (28): ADCY6, CCN6, CCNJL, CSRP2, DTNB, EIF2B2, EPS8, ERBB4, FBLN2, IER5, MRPL58, MYORG, NCAN, PAXX, PDGFRB, PKNOX2, RETSAT, RPL4, SEMA6C, SLC60A1, SMG9, TCERG1, TEAD4, TLN2, TMOD1, TNFRSF4, UNC13A, WDR83

Column: 41537_2024_439_MOESM2_ESM.xlsx-Supplementary_Data_File_S8-Unnamed_1198
Genes (25): ALAS2, AMOT, APCDD1, ARF6, CDH11, CERS4, DCLRE1B, DMTN, DNAJC12, DRC11, GPRIN1, IFT22, KMT5A, LRRFIP2, MSRB1, NEGR1, PCDH9, PIGS, PTPN13, PTPRS, S100A9, SEC61A2, SP6, TSPOAP1, WDR11

Column: 41537_2024_439_MOESM2_ESM.xlsx-Supplementary_Data_File_S8-Unnamed_1200
Genes (30): ANXA1, ARHGAP4, CMTM6, EPHB2, FAM216A, FCHO1, GRM1, HAPLN4, IRS2, KIAA1549, KLHDC9, MAP7, MAPK11, MSANTD3, MSI1, NFKBIL1, REPS2, RPE, RSRP1, SEC14L2, SEC14L5, SMARCA1, SORL1, SPDL1, STK4, STPG2, SYNE4, TCF12, VIL1, ZZZ3

Column: 41537_2024_439_MOESM2_ESM.xlsx-Supplementary_Data_File_S8-Unnamed_1202
Genes (24): ALKBH6, CHRNA9, CHST2, DLG2, DZIP1, EMC1, EMC9, EPHB3, ETFRF1, GALNT7, GJB6, HMMR, MRM3, MSC, MTUS1, NXPH3, PLA2G4B, PPP1R10, PPP4R3B, PTPRM, RPLP0, SEC61A2, VPS35, ZC3H8

Column: 41537_2024_439_MOESM2_ESM.xlsx-Supplementary_Data_File_S8-Unnamed_1204
Genes (26): ARFIP2, ARHGAP44, CBARP, CHST10, DTD2, EDIL3, EPHB2, ETFRF1, IQSEC3, KBTBD6, KLRF1, MEGF11, MFGE8, NPAS2, NPTX2, OXLD1, PDE9A, PDGFRB, POMK, RPS15, RXRG, SPATC1L, TBL2, TSLIG3C, VPS9D1, ZNF367

Column: 41537_2024_439_MOESM2_ESM.xlsx-Supplementary_Data_File_S8-Unnamed_1205
Genes (30): CCDC71L, CCDC8, CHRM1, DLX5, DTX4, FBXO16, GCN1, GDF15, GNAS, ISYNA1, LDLRAD4, MCUR1, MIEF1, MSANTD3, PRKAR2B, REEP6, RELL2, RIT1, RIT2, RNASE13, RND1, RPA2, SH2B2, SLC9B2, SMIM8, SRGAP2B, SYNDIG1, TSEN34, UNC13B, VILL

Column: 41537_2024_439_MOESM2_ESM.xlsx-Supplementary_Data_File_S8-Unnamed_1206
Genes (22): AP2B1, CERS1, CLCN6, DLGAP1, DYNLT2B, EDNRB, FBXO16, H2BC12, KCTD7, MAPK11, MRM3, PPP1R1A, PRSS3, PTF1A, SAMM50, SLC25A12, SLC6A17, SLC8A1, TLCD5, ZFP41, ZFP57, ZFYVE9

Column: 41537_2024_439_MOESM2_ESM.xlsx-Supplementary_Data_File_S8-Unnamed_1207
Genes (22): AIF1L, ASCL4, BAMBI, BORCS7, CARMIL3, CDC23, CHST10, COPS9, CRAMP1, DDX17, GPAT4, HAS3, HLA-DRB1, IL33, KLHDC9, LCNL1, LDLRAD4, PPP4R3B, PTPRD, RAB34, SCN2A, SOWAHC

Column: 41537_2024_439_MOESM2_ESM.xlsx-Supplementary_Data_File_S8-Unnamed_1208
Genes (30): ARL17A, B3GALNT1, C2orf15, CXADR, CYFIP1, DEDD2, EPPIN, FERMT2, HLA-A, HNRNPA2B1, HYPK, ID3, IL17RB, KCNQ3, MEX3D, MPST, MUSTN1, OSGEP, P3H3, POT1, PPP1R3E, PYM1, RUBCN, SCN3B, SPDL1, TICRR, TMEM263, TREH, WASHC3, XXYLT1

Column: 41537_2024_439_MOESM2_ESM.xlsx-Supplementary_Data_File_S8-Unnamed_1209
Genes (25): AADAT, ADRA2A, AGO1, AJM1, BLOC1S4, BRINP2, C2orf15, C2orf80, CCN1, DVL1, DYRK1B, ENTREP2, HLA-B, IFT22, LTA4H, NECTIN3, NOVA1, PAMR1, PCOLCE, PDE10A, PDE7B, PEX5L, SP7, SUPT20H, TMEM47

Column: 41537_2024_439_MOESM2_ESM.xlsx-Supplementary_Data_File_S8-Unnamed_1210
Genes (25): ABRAXAS2, ACACB, CAPN5, CFAP97, DOCK1, FAM234B, GOLGA8B, KCTD1, KLF15, MAP6, MICU2, NAT14, NOG, NTN4, NUDT21, NUP58, PDK1, PKNOX2, PLXNC1, PPP1R9A, PSD3, SCRG1, TMEM160, TMEM235, VCY

Column: 41537_2024_439_MOESM2_ESM.xlsx-Supplementary_Data_File_S8-Unnamed_1211
Genes (26): APOBEC3H, BEND5, CBFA2T3, CSTF2, DYNC1I1, ELP6, ENOX1, GLB1L2, HSD17B6, KANSL2, KIF4B, KLF15, LIME1, MAP7, MED6, NPTXR, PKNOX2, PLGRKT, POU2AF1, PTP4A3, SEC14L2, SGCB, SRPK1, TBC1D30, TSEN34, VPS35L

Column: 41537_2024_439_MOESM2_ESM.xlsx-Supplementary_Data_File_S8-Unnamed_1212
Genes (27): APBB3, CCNB2, CCR5, DYNLT2B, EBF4, EGR3, FAM234A, FGF11, FKBP9, GUCD1, HLA-E, IFFO1, INTS13, LHFPL3, RAB33A, RGL1, RSPH9, RXRA, SERPIND1, SLC5A2, SLF2, SND1, TMEM150C, TMEM229B, TRIQK, VPS11, ZNF486

Column: 41537_2024_439_MOESM2_ESM.xlsx-Supplementary_Data_File_S8-Unnamed_1214
Genes (23): AHCY, ASIC2, C16orf89, CCDC184, CCSER2, CSNK1G2, ENKD1, EPHB2, GABRD, GPR137B, ID4, INTS11, LFNG, MRM3, MSANTD3, MT1HL1, PSD3, PURG, SGSM1, SLC17A6, SLC23A3, SPATA2L, TBC1D16

Column: 41537_2024_439_MOESM2_ESM.xlsx-Supplementary_Data_File_S8-Unnamed_1215
Genes (27): ALKBH8, BCAM, C16orf89, CD276, EEIG1, ERBB2, FBXO22, GABRB3, IGFBP6, KHK, MEGF11, MEIS2, NSF, PAK6, PKMYT1, PPP4R3A, PRR30, RHOBTB2, RND1, SPIRE2, SYT4, TBK1, TMEM178A, TROAP, TSPAN18, USP2, ZNF660

Column: 41537_2024_439_MOESM2_ESM.xlsx-Supplementary_Data_File_S8-Unnamed_1216
Genes (26): ADAMTS1, BUD23, CHST10, CPED1, DDX47, IL17RB, INAFM2, ISYNA1, KLHL42, LAMB1, LRRC17, MFSD12, NCKAP1, NECTIN2, NRIP2, PDGFC, PLGRKT, PYCR1, SLC16A9, SLC60A1, SMG9, SMIM11, TBC1D9, TRIM23, TSKU, UBL4B

Column: 41537_2024_439_MOESM2_ESM.xlsx-Supplementary_Data_File_S8-Unnamed_1217
Genes (22): ANKRD6, CAAP1, CAPN5, CARMIL2, CNTNAP3B, ENTREP3, EPYC, ESS2, GNG5B, GSKIP, ITGB4, KCNJ8, KLHL42, LANCL2, LHFPL3, MESD, NES, S100A9, SLC38A3, TGFB1, TM6SF1, TTI2

Column: 41537_2024_439_MOESM2_ESM.xlsx-Supplementary_Data_File_S8-Unnamed_1218
Genes (27): ATP6V1C2, BBOX1, CDH11, CFAP126, CYP46A1, DTX1, EFNB3, FCGRT, GDA, GPN1, HENMT1, HIP1, HSD17B14, KCNQ3, MYORG, NEDD8, PAGR1, PHYHIP, PIGS, RIOX1, SELENOP, SGCE, SLC22A5, TMEM229B, TMEM263, TNR, ZEB1

Column: 41537_2024_439_MOESM2_ESM.xlsx-Supplementary_Data_File_S8-Unnamed_1219
Genes (23): CDK18, CNOT11, CRAMP1, CUL4B, DOHH, EGFL8, EGR3, ENKD1, GDF11, KLHDC9, LDHD, MAF, MEIS2, MFSD2A, PIP4P2, SAMD14, SH3BGR, SLC8A1, SORL1, SRSF7, TMEM17, WNT3A, ZBTB41

Column: 41537_2024_439_MOESM2_ESM.xlsx-Supplementary_Data_File_S8-Unnamed_1220
Genes (27): AADAT, BEX5, CDH22, CDK11B, CDK19, DVL2, EPHB3, GSE1, MRM2, MUSTN1, NOA1, NOMO1, OGDHL, OXLD1, PALM2AKAP2, PLEKHO1, PTP4A3, RNF41, SLC4A4, SLC9A5, SPTBN4, TAF7, TMEM94, TRIM32, U2AF1L4, UBIAD1, UNC13B

Column: 41537_2024_439_MOESM2_ESM.xlsx-Supplementary_Data_File_S8-Unnamed_1221
Genes (22): ALPL, CD37, CRABP2, DHRS11, FN1, HLA-DRB1, INTS11, ITGB4, KLRF2, NOMO1, NSD3, OSBP2, PDE8B, RTN2, SCARB1, SDCBP2, SERP2, SLF1, STMP1, TIGD6, TRADD, UBA2

Column: 41537_2024_439_MOESM2_ESM.xlsx-Supplementary_Data_File_S8-Unnamed_1222
Genes (27): ABCA7, AK4, AP5Z1, CHKB, CTTNBP2, DBNDD1, ELP2, FAM229B, GDF11, GTF2IRD1, HTR2A, LRRN3, MALSU1, MOCS1, MRGBP, PKIA, PPP4R3A, PRMT5, PTPRF, RAB21, RAMP3, RCC2, REEP6, SEC31B, SINHCAF, TNFRSF25, TPM2

Column: 41537_2024_439_MOESM2_ESM.xlsx-Supplementary_Data_File_S8-Unnamed_1223
Genes (24): AJM1, ANAPC15, ANKS1B, B3GLCT, C11orf96, CASKIN2, DHRS11, EBF4, EFNA3, FAAP100, FAM111A, FERMT2, HSPA1B, LHFPL6, NIFK, NOMO1, SPATA2L, SPDL1, SPTBN4, SUGP1, TNPO1, TTC28, XRCC6, ZNF273

Column: 41537_2024_439_MOESM2_ESM.xlsx-Supplementary_Data_File_S8-Unnamed_1224
Genes (21): AMER3, BEGAIN, CDH24, CISD3, ECHDC2, EFNA3, EIF2B2, FUCA1, GLI2, HAS3, HES1, IPO8, LIMD2, MLH1, MN1, NECTIN1, NSD3, PIGS, PIR, SPTB, ZNF467

Column: 41537_2024_439_MOESM2_ESM.xlsx-Supplementary_Data_File_S8-Unnamed_1225
Genes (27): ABHD17C, B4GALNT1, BLOC1S5, BRCA2, C11orf87, FKBP10, FOXI2, IL12RB1, JCAD, MET, MINDY3, MRM3, MYCL, NCAM2, NHSL1, NTM, PDPN, PLXNB3, POLR1H, SEC14L2, SEC14L5, SMIM19, SRSF2, TBC1D9, TDRP, TLNRD1, YEATS2

Column: 41537_2024_439_MOESM2_ESM.xlsx-Supplementary_Data_File_S8-Unnamed_1226
Genes (26): AGPAT4, ATAT1, BUD23, CELF6, ETFRF1, FRMD3, GAREM2, IL12RB2, INTS11, MAD2L1, MRM3, MRPL45, NR2F2, OSGEP, PCBD2, PDE1B, RAI2, SHISAL1, SLC38A3, SMOC1, SUPT3H, TTLL7, USP27X, VIP, VPS35, ZNF182

Column: 41537_2024_439_MOESM2_ESM.xlsx-Supplementary_Data_File_S8-Unnamed_1227
Genes (24): ATAD3B, BICDL1, BMP7, C2orf80, CAVIN1, CDC6, CENPS-CORT, CYP2J2, GLT1D1, GOPC, HNRNPLL, INHBA, IRS2, MUTYH, MYH14, NES, NFE2L3, NFKBIL1, SNRPB, SVBP, SYT7, TCAF1, TESK2, VPS11

Column: 41537_2024_439_MOESM2_ESM.xlsx-Supplementary_Data_File_S8-Unnamed_1228
Genes (25): BCAR1, BLOC1S4, CAMSAP2, COQ7, CRACDL, FOXH1, GUCD1, INTS14, KCNC3, LSM2, MARK3, MEX3D, MRM3, NOA1, PDZD2, PTDSS1, RCC2, RPP25L, SGCE, SLC9B2, SMN1, SPX, STK32B, TENM1, TMEM38A

Column: 41537_2024_439_MOESM2_ESM.xlsx-Supplementary_Data_File_S8-Unnamed_1229
Genes (30): ACTG1, AJM1, ANKRD34A, C2orf15, CENATAC, DXO, ERMP1, FKBP9, GNG5B, GPAT4, HNRNPCL1, HNRNPLL, MYOCD, NUDT11, PAQR8, PHC1, PIP4P2, PLCH2, PPP1R9A, PYCR1, RABL6, RASAL1, RIN1, SNRPD3, SNX7, SRCIN1, TAC3, TBC1D30, TNR, TRANK1

Column: 41537_2024_439_MOESM2_ESM.xlsx-Supplementary_Data_File_S8-Unnamed_1230
Genes (23): AURKB, CADM2, CARMIL2, CNKSR2, CTSV, EZH2, GGT5, GNAI3, GRB7, HTRA2, KLHL42, KRT10, MRTFA, NDC1, NFKBIB, PCDHGC3, PRUNE2, RALYL, REV3L, SLF2, SNRPD1, ZNF25, ZSWIM8

Column: 41537_2024_439_MOESM2_ESM.xlsx-Supplementary_Data_File_S8-Unnamed_1231
Genes (27): ADGRL2, BTG3, CCHCR1, CDKN1C, CDS1, CLNS1A, COL11A2, ERBB2, FCHO1, IFT22, IGFBP5, KIF13B, LASP1NB, LIN7C, LRRC73, MARF1, MIEF2, NIFK, NKX2-1, NOA1, PKNOX2, PODXL, SBK1, SEC31B, SEMA4G, SIK1, XXYLT1

Column: 41537_2024_439_MOESM2_ESM.xlsx-Supplementary_Data_File_S8-Unnamed_1232
Genes (26): ABHD17C, APBB3, BEND5, CACNG4, CAPN10, CCR1, CDH20, CSF3R, CXCL8, FKBP10, GDPD5, GJA1, GLIS2, GPR176, HNRNPLL, LRRC20, MRPL45, MSANTD4, NCKAP1, OGDHL, PAK1, PRKAB2, SNX21, TLN2, TMEM41B, ZNF248

Column: 41537_2024_439_MOESM2_ESM.xlsx-Supplementary_Data_File_S8-Unnamed_1234
Genes (28): BCAR1, BCAS4, CMSS1, CORO6, CXCL1, DAXX, FHOD3, IQCK, ISLR, JCAD, LZTS1, MDM2, MIEF1, MPST, MUSTN1, NEBL, NFKBIL1, PODXL, PTCH1, RGS4, RIN1, RIPOR2, SESN3, SLC25A12, SMAD9, SMURF2, SRGAP2, THSD7A

Column: 41537_2024_439_MOESM2_ESM.xlsx-Supplementary_Data_File_S8-Unnamed_1235
Genes (22): ADPGK, B3GNT7, BIRC2, CYP27A1, GLCCI1, HNRNPLL, MAGEB2, MATK, MMD, NCEH1, NF2, NYNRIN, PDZK1, PRDM16, PSD2, RASA3, RBFOX3, RUNX1T1, ST3GAL5, THOC1, TSPAN18, VWA1

Column: 41537_2024_439_MOESM2_ESM.xlsx-Supplementary_Data_File_S8-Unnamed_1236
Genes (30): ATP1B1, CCL2, CD82, CYFIP1, DCLK1, FDX2, FKBP10, GLIS2, IFT22, IZUMO4, MIGA1, MRGBP, NIFK, NSD3, PCDHGC4, PODXL, PRELID3B, PTPRM, RASL10A, RASL10B, REC8, SH3BP5, SLC68A1, SORBS2, SUGP1, TMEM145, TRIM27, TRIM47, VANGL2, YAP1

Column: 41537_2024_439_MOESM2_ESM.xlsx-Supplementary_Data_File_S8-Unnamed_1237
Genes (31): ABCG2, C1QTNF5, CYP27A1, DOC2A, EIF2B2, EIF4B, EPB41, GAREM2, GRAMD2A, HNRNPCL1, IFNGR2, IGFBP4, KCNJ16, LAMB2, NELFA, NLGN4X, NOA1, PDLIM3, PRODH, PTPN2, RAB11FIP5, RIPPLY2, SMAD9, SRGAP2B, STK26, TOB1, TPM2, TPST1, USP2, VWA1, WNK2

Column: 41537_2024_439_MOESM2_ESM.xlsx-Supplementary_Data_File_S8-Unnamed_1238
Genes (26): AMOTL2, ANXA11, ASIC3, CRH, DCLRE1B, DDX20, DNA2, ENOX1, FSTL1, GTF2A2, H2AC25, MARF1, MCUR1, NEDD9, NFKBIL1, NUDT1, PACSIN3, PRXL2B, RAB33A, RARB, RGS14, SOCS7, STK3, TMEM245, U2AF1L4, ZNF248

Column: 41537_2024_439_MOESM2_ESM.xlsx-Supplementary_Data_File_S8-Unnamed_1239
Genes (31): ABHD17C, ADGRB3, AP1S2, BAG5, CD22, CELF2, CPLANE2, CYFIP1, DEDD, ELFN2, ETV3, FAM216A, GDF11, GTF2IRD1, GUCD1, HLA-DRA, ISLR, KCNIP1, MFSD2A, NFIB, NIFK, NUAK1, REEP1, RFLNB, RMC1, SLC32A1, SPTBN1, ST3GAL5, TCIM, TMA7, VWA1

Column: 41537_2024_439_MOESM2_ESM.xlsx-Supplementary_Data_File_S8-Unnamed_1240
Genes (26): ABRAXAS2, ACVR1, ADRA2C, ANGPTL4, ANKRD34A, APOL4, C11orf96, CDH2, CISD1, CRYAB, CTTNBP2, DENND6B, EMID1, FSTL1, HSPB6, INPP5D, MOCS1, MRPL58, NXPE3, PCP4L1, PNMT, RBPJ, SCARB1, SLC25A12, SMIM20, TLE1

Column: 41537_2024_439_MOESM2_ESM.xlsx-Supplementary_Data_File_S8-Unnamed_1241
Genes (27): ACAT2, APBB3, ARHGEF10L, BCL2L11, CACTIN, CAPRIN2, CNOT11, COA4, CORO7, ELFN2, FAM131B, FERMT2, FGF12, FOXG1, GPRASP1, MED6, MFAP2, MPST, NOD1, NSD3, PDE1A, PPA1, RALYL, SEMA3A, SEMA4G, SPART, TEN1

Column: 41537_2024_439_MOESM2_ESM.xlsx-Supplementary_Data_File_S8-Unnamed_1242
Genes (22): BORCS6, CDK11B, CDK20, DTL, DUSP10, EIF5AL1, ERN1, FAT4, GARIN5A, HDGFL3, JCAD, MTUS1, MYH14, NELFCD, NFASC, PPP2R1A, PTBP3, SKIC2, SPOUT1, SPTA1, TLE3, WASHC5

Column: 41537_2024_439_MOESM2_ESM.xlsx-Supplementary_Data_File_S8-Unnamed_1243
Genes (26): BCL10, C2orf15, COA7, CX3CL1, DDAH1, FAXDC2, GAST, HDAC1, HDHD5, HIP1, IFI27, IRS2, LPIN2, LYSET, ODF2, ORC1, PAMR1, PARP3, RND1, SPON1, SPRN, STON1, SYT12, U2AF1L4, UTP14C, ZFYVE9

Column: 41537_2024_439_MOESM2_ESM.xlsx-Supplementary_Data_File_S8-Unnamed_1244
Genes (24): ANKS1B, ARHGAP20, BMS1, CCN1, COL9A3, ELP1, FAM222A, GDAP1L1, ISLR, LRRC3, MPHOSPH8, NABP2, NDE1, PATJ, PLPP1, RASAL2, ROM1, SDCBP2, SLC16A1, SMAD1, TJP1, TLE2, UNC13C, VASH2

Column: 41537_2024_439_MOESM2_ESM.xlsx-Supplementary_Data_File_S8-Unnamed_1245
Genes (24): AMOT, CARMIL2, CD4, COA6, CTLA4, DRC5, DTNA, EFCAB14, ERC1, GFOD1, HDLBP, IFFO1, LIX1, MFAP2, MRAP2, MSI1, MUSTN1, MYEF2, NATD1, NEBL, NIFK, SAP30L, TMIE, WDR54

Column: 41537_2024_439_MOESM2_ESM.xlsx-Supplementary_Data_File_S8-Unnamed_1246
Genes (26): ANTXR1, CD80, CDK1, CIMIP2A, DAB2, DCAF1, DCLRE1B, EID2B, IFI27, KANK1, MYH10, NFASC, NIFK, PANX2, PPP1R10, PRR19, RAB3C, REC8, RIMS1, SESN3, TLCD5, TRIM36, TSPAN15, VARS1, ZFC3H1, ZSWIM8

Column: 41537_2024_439_MOESM2_ESM.xlsx-Supplementary_Data_File_S8-Unnamed_1247
Genes (24): ABCB1, ATXN7L2, BST2, C3orf18, CBL, CHMP7, CNEP1R1, EIF3A, FUCA1, GUCD1, HTRA2, KCNK1, MCF2L, NRARP, PDGFRA, PRSS3, PYCR1, RITA1, SAMTOR, SH2D1B, SLC41A1, SOX4, SRPRA, YDJC

Column: 41537_2024_439_MOESM2_ESM.xlsx-Supplementary_Data_File_S8-Unnamed_1248
Genes (22): ASCL1, BAZ1B, CD200, CDK2, DIPK1A, DOCK3, FAM241B, GALNT18, GAREM1, IFT22, KCND3, KITLG, MYO6, OSBP2, PACC1, PDIA2, PLAG1, PRR19, SKIC2, SLC18B1, VAV1, WDR83

Column: 41537_2024_439_MOESM2_ESM.xlsx-Supplementary_Data_File_S8-Unnamed_1250
Genes (23): ASIC2, BRD3OS, C19orf18, C2CD5, CAVIN1, CCDC88C, COXFA4L2, HENMT1, LIX1, MAP3K12, MAPK1, NHSL3, ORC6, PAQR4, PIAS3, RGL2, RIDA, SLC1A6, SMC1A, SPHK2, STOX1, UBB, WDHD1

Column: 41537_2024_439_MOESM2_ESM.xlsx-Supplementary_Data_File_S8-Unnamed_1251
Genes (26): ARFGEF3, ATP8A2, CARMIL2, COX7A1, COXFA4L2, CRYM, FAM222B, GINM1, GLIPR2, GNB5, HILPDA, HMGA2, HRAS, INTS11, LDHD, LRATD1, LRP6, MBL2, MRAP2, NTN4, PPFIA4, PPP1R9A, RAB34, TNFRSF19, VPS11, YY1

Column: 41537_2024_439_MOESM2_ESM.xlsx-Supplementary_Data_File_S8-Unnamed_1252
Genes (26): ADAP1, ARHGAP4, BTK, CAPN5, CBL, CCDC71L, COL4A5, DDTL, DYRK1B, FAM229B, GAREM2, HES6, INTS14, LINGO1, MINDY1, NEUROD1, NR0B1, PCDH18, PFDN4, PMEPA1, SDE2, SLC14A1, ST3GAL5, SURF6, TTBK1, ZBED11

Column: 41537_2024_439_MOESM2_ESM.xlsx-Supplementary_Data_File_S8-Unnamed_1253
Genes (28): ADGRA1, ANO8, AP3B2, CAPN3, CAPS, CENPS-CORT, CFAP184, CNKSR2, CUL1, DOHH, ENKD1, FN3K, GUCY1B1, H2AC8, HDHD5, LCN8, MEGF10, NSD3, PABPC1L, PAK3, PCNX1, PTPA, RBP1, SLC8A1, SMIM11, SPATA21, TGFBR1, TPR

Column: 41537_2024_439_MOESM2_ESM.xlsx-Supplementary_Data_File_S8-Unnamed_1254
Genes (23): ACD, ARHGAP26, ASPA, CHRDL1, DGCR6, ERBB4, FAM53B, GCN1, HOPX, JCAD, KLHDC8A, MAGI2, MAOA, PARP3, PCSK1, PDPN, POLR3F, RTL10, SOX2, SPRED1, SYK, TK1, ZSCAN20

Column: 41537_2024_439_MOESM2_ESM.xlsx-Supplementary_Data_File_S8-Unnamed_1255
Genes (21): AP1G2, ATAT1, BABAM2, CCNQ, DHRS3, ELOVL6, FERMT2, HILPDA, JAG2, PCGF2, PDE8B, PITPNM3, PKMYT1, PRKCQ, PSAT1, RB1CC1, RNF20, SLC25A12, SLC68A1, SOX8, TPGS1

Column: 41537_2024_439_MOESM2_ESM.xlsx-Supplementary_Data_File_S8-Unnamed_1256
Genes (26): ASB1, C16orf89, CBX2, COA4, CSRP2, DMAC1, ERRFI1, INTS14, KNSTRN, NIPAL2, PIGS, PNRC2, PPP1CB, RBP1, RELL2, RGS1, SLC39A10, SLC68A1, SLC6A12, SPOUT1, TEC, TMEM160, TMEM200B, USP47, VPS35L, WNT3

Column: 41537_2024_439_MOESM2_ESM.xlsx-Supplementary_Data_File_S8-Unnamed_1257
Genes (24): ABCC8, ADRB2, CCSER2, DGCR6, EIPR1, ENOX1, HPF1, IL6ST, ITGB8, KCNIP1, LONRF2, MICU3, NFKBIL1, PILRA, RADX, RBM28, SAYSD1, SEC61A2, SLF2, SPR, STMP1, UBQLN1, UTP14C, WNT10B

Column: 41537_2024_439_MOESM2_ESM.xlsx-Supplementary_Data_File_S8-Unnamed_1258
Genes (22): ADCY2, AP5M1, CARNS1, CAVIN1, CCK, CENPV, CUL4A, DAO, FGFR2, HNRNPK, HPF1, JPH1, KYAT3, LRRC73, PDE8B, RAB11FIP5, RILPL1, SAYSD1, SLC46A1, SMAD9, SNX21, URB2

Column: 41537_2024_439_MOESM2_ESM.xlsx-Supplementary_Data_File_S8-Unnamed_1259
Genes (25): ABRAXAS2, ACSS2, ARFGEF3, CBX5, CCNF, CLGN, COA4, EXTL1, FAM216A, FAM234A, FNTA, KRT19, OR10J5, OSGEP, PCDH9, PLPP5, PRMT8, RAB21, RGS19, SEMA3G, SHISA7, SLA, SON, THEM6, VPS52

Column: 41537_2024_439_MOESM2_ESM.xlsx-Supplementary_Data_File_S8-Unnamed_1260
Genes (28): ALDH1B1, AMER2, ANKFY1, BICRAL, BUD23, CACNA1A, DOCK4, FAT4, HIF3A, LAMP5, MAOA, MTERF4, NALF2, PDE6B, PTK2B, RAP1GAP2, RASGRF1, RNASE6, RNF207, SAYSD1, SEMA4A, SETSIP, SHTN1, SLCO1C1, SOCS6, SYTL2, TMEM108, TPGS1

Column: 41537_2024_439_MOESM2_ESM.xlsx-Supplementary_Data_File_S8-Unnamed_1261
Genes (32): BTG3, C3orf70, CACNA1A, CDK14, EFNA1, EZH2, HACD2, HTR5A, LCNL1, LRRC41, MMP15, NEXMIF, PAGR1, PANK1, PLD4, PLPPR4, PPP1R9A, PRDM8, PXYLP1, RIC3, RNF216, RXRG, SBK1, SDC1, SLC12A7, SLC71A1, SNX7, SYNCRIP, TSPAN16, TYR, UST, ZBTB14

Column: 41537_2024_439_MOESM2_ESM.xlsx-Supplementary_Data_File_S8-Unnamed_1262
Genes (24): CCDC3, CDK20, COQ8B, DPYSL5, ELMOD1, ESPN, GTF3C1, HSPB6, ITGB8, LAMP5, LCP2, MIEF1, NEURL1B, PIP4P2, PTCH1, RAB21, RAMP2, RND1, SEMA4G, SLC12A5, TMEM132C, VPS11, XAF1, ZDHHC17

Column: 41537_2024_439_MOESM2_ESM.xlsx-Supplementary_Data_File_S8-Unnamed_1263
Genes (28): A2M, ADGRA3, ADGRL2, ANGPTL2, BCAT1, BOD1L1, CACNA2D2, CEP15, CNEP1R1, CPTP, DIPK1B, ELMOD1, EPHA3, FOXL1, HMGXB3, IFNGR2, IGF2R, IL34, LIFR, MT1G, MYRF, NOA1, RAPGEF3, SKA1, SLC68A1, SNX21, STON2, TGFBR2

Column: 41537_2024_439_MOESM2_ESM.xlsx-Supplementary_Data_File_S8-Unnamed_1264
Genes (24): ASIC3, CALB1, CIDEB, CXCR4, DDB1, DGCR6, EMC3, FAM167A, FRRS1L, IFNGR2, LGI2, LRRC73, NCOR1, PPT2, PTCH1, PTPRD, RMDN3, RPL7A, SCRG1, SEC14L2, SEMA4G, SH3BP2, SVOP, TRIM39-RPP21

Column: 41537_2024_439_MOESM2_ESM.xlsx-Supplementary_Data_File_S8-Unnamed_1266
Genes (26): ABCF1, ARHGDIB, B4GALNT1, CAPRIN2, DAG1, DNAJC18, ELOVL6, ENOX1, EXO1, FAM216A, FGD3, GDPD5, IFFO1, IRS2, KIF21A, MAGI1, MICU2, MRPL58, PRKCE, RTKN, SEMA4G, SP8, SPON1, TNPO3, TRRAP, ZNF462

Column: 41537_2024_439_MOESM2_ESM.xlsx-Supplementary_Data_File_S8-Unnamed_1267
Genes (26): CCDC152, CCDC85B, DDTL, EGF, EMC2, ENTREP3, GFRA2, GLIS2, GLT1D1, GUCD1, KANSL2, KIF18A, KIF21A, LAMB1, LGR4, LRRC73, NECAB1, PPP1R1A, SEC16A, SESN3, SLC71A2, SMIM11, SOCS1, THAP12, TNFRSF6B, ZFYVE16

Column: 41537_2024_439_MOESM2_ESM.xlsx-Supplementary_Data_File_S8-Unnamed_1268
Genes (26): ARHGEF10, C1D, CBLB, CFAP97, CREG2, DLG3, EFNB2, HUWE1, LARP6, LASP1NB, MKI67, MRGBP, NEURL1B, NFKBIL1, NPFF, PAGR1, PLPP1, REEP6, SAMD4A, SNX21, SPIRE2, SYT4, TPM2, TTC16, VAMP8, ZNF704

Column: 41537_2024_439_MOESM2_ESM.xlsx-Supplementary_Data_File_S8-Unnamed_1269
Genes (23): ADAM23, AMER2, AP5M1, ARHGEF6, BEST1, BLNK, BUD23, CAMSAP3, CCDC88C, GFOD1, HESX1, KANSL2, KIAA0408, MPP2, NEBL, NMRAL1, PANX2, PIMREG, RBFOX1, STAC2, STX11, VWF, ZZEF1

Column: 41537_2024_439_MOESM2_ESM.xlsx-Supplementary_Data_File_S8-Unnamed_1270
Genes (25): CMBL, DHRS11, EDNRB, EGFR, FKBP10, GTSE1, GUCY1A1, ICAM5, IL33, MAP2K6, MFSD2A, MGAT5, MYCL, MYCN, NUDT1, PRKAR2B, RACGAP1, RIDA, SAMTOR, SMG9, URB1, VANGL2, VIPR1, WWTR1, ZMYND11

Column: 41537_2024_439_MOESM2_ESM.xlsx-Supplementary_Data_File_S8-Unnamed_1271
Genes (22): ACSL6, ANTKMT, AP5M1, BICDL1, DACH1, DUSP4, GLCCI1, GUCD1, MFSD2A, PARP3, PBX2, POLR1A, PTP4A3, SDC3, SEC14L2, SLC68A1, SMIM13, SPSB1, TAC1, UST, VPS52, YES1

Column: 41537_2024_439_MOESM2_ESM.xlsx-Supplementary_Data_File_S8-Unnamed_1272
Genes (25): ARFGAP1, BAG5, BRICD5, DNAJC12, EPOR, FEZF2, GNG12, HAS3, IGFBP5, INTS11, LLGL1, LRP8, LRRC8B, MICALL2, MYH11, MYO1B, NOA1, PECAM1, PLPPR3, SEMA3C, SHC2, SMARCC2, SORL1, STK39, ZSWIM9

Column: 41537_2024_439_MOESM2_ESM.xlsx-Supplementary_Data_File_S8-Unnamed_1274
Genes (27): CCDC88A, COA4, COL5A2, DGCR6, EIF3B, FRS3, KCNIP4, KHK, KIF3A, LRP4, MAP4K2, NEXMIF, NSMCE3, PKNOX2, POLR1H, POU6F1, RAB3C, RASL10B, REEP6, RPL10, RSPH9, SLC35F1, SYNM, TTLL7, TUBA1A, UST, ZSWIM8

Column: 41537_2024_439_MOESM2_ESM.xlsx-Supplementary_Data_File_S8-Unnamed_1275
Genes (22): ACAT2, AP5Z1, ASPHD2, CARMIL2, CDCA7, CLDN10, COL5A1, DOCK4, ERBB4, FASLG, GATD1, IGIP, KCNRG, MAP3K9, PALLD, PARP1, PDE8B, PDGFRB, SELENOS, SEZ6, SLC38A5, STXBP6

Column: 41537_2024_439_MOESM2_ESM.xlsx-Supplementary_Data_File_S8-Unnamed_1276
Genes (27): DAPK1, DDAH2, DDB1, EBF4, EPHB2, FAM222B, LAMB1, MEX3A, MRPL45, NHSL1, NUP58, OGDHL, OR8J1, PDE4B, PDXP, PNMA8B, RIT2, ROPN1B, SAMTOR, SELENOS, SGO2, TERF1, TMEM235, TOP6BL, TSPAN6, TUBA8, TYRO3

Column: 41537_2024_439_MOESM2_ESM.xlsx-Supplementary_Data_File_S8-Unnamed_1278
Genes (26): ANTXR1, ATL1, BRD3OS, C11orf96, CD2AP, COL4A1, EDNRB, IFI27, KIAA1549, LIME1, MPP2, NPR3, PDE8B, PELI3, POT1, RCC2, SOBP, SORD, STAC2, SUSD4, TFAP2C, TLNRD1, TMEM242, TOMM40L, ZC2HC1A, ZDHHC11B

Column: 41537_2024_439_MOESM2_ESM.xlsx-Supplementary_Data_File_S8-Unnamed_1279
Genes (30): ASF1B, CABYR, CDS1, DCBLD2, DGLUCY, DISC1, ENTREP3, EPHB2, FAM171A2, GHRL, GNG12, GOLGA8B, GSE1, HENMT1, HLF, IKBKB, ITGB4, KCNRG, LMCD1, LNPK, MRPL45, NRARP, PRELID3B, RAB29, RMDN3, SASH1, SMIM19, TINF2, TMEM120B, TRPV4

Column: 41537_2024_439_MOESM2_ESM.xlsx-Supplementary_Data_File_S8-Unnamed_1281
Genes (26): AURKB, C17orf100, CD22, CIMIP2A, CIT, CNTNAP2, COA7, CRKL, FAM216A, FAM234A, GP6, GPIHBP1, IFT22, KCNC3, MRM2, NAPA, PARP3, PLEKHA6, PRSS3, PTPRU, RGMA, SCUBE1, SDE2, SLC2A6, TMED3, TNFSF14

Column: 41537_2024_439_MOESM2_ESM.xlsx-Supplementary_Data_File_S8-Unnamed_1282
Genes (27): CADM2, CBLN2, CLDN10, CLUL1, EPCAM, FGFR1, GALNT13, GRK3, MBTPS1, PDLIM3, PTH1R, PYCR1, RAMP2, RAPGEF3, RAPGEF5, SELENOS, SEMA3F, SMIM19, TNR, TP53BP2, TRAPPC11, TTLL7, TUBGCP3, TUG1, VPS11, VPS50, WWC1

Column: 41537_2024_439_MOESM2_ESM.xlsx-Supplementary_Data_File_S8-Unnamed_1283
Genes (27): AMY2B, ARHGEF6, CACNA2D3, CCDC88C, CERS4, CYBA, ECHDC2, FAT4, FOXO3, GPR176, HEG1, MESD, NCAPD3, NECTIN2, NIPA1, NME5, PPP1R10, PPP4R3A, PRR3, RAB11A, SCN4B, SINHCAF, SP1, TMEM131L, TOX3, ZNF423, ZNF703

Column: 41537_2024_439_MOESM2_ESM.xlsx-Supplementary_Data_File_S8-Unnamed_1284
Genes (24): ANTXR1, BICRA, COL9A2, CRTAC1, DPYSL5, EID2, ELOVL4, FLT4, FRRS1L, GALNT17, KNOP1, LPIN2, LSAMP, LTBP1, MSANTD4, MXRA8, MYEF2, PAK5, POU6F1, REL, S100A16, SBK1, SMC2, SMIM8
